Paper: PMC4886441
Gene lists read by software from the paper's tables and supplementary files (Rummagene). Names were converted to human gene symbols, whatever the organism studied; row order is not kept.

Column: 12865_2016_Article_153.nxml--Gene
Caption: GAPDHYWHAZBAFFAPRILGM-CSFIL-6CCL25
Genes (5): CCL25 GAPDH IL6 TNFSF13B YWHAZ
